Gene lists read by software from the paper's tables and supplementary files (Rummagene). Names were converted to human gene symbols, whatever the organism studied; row order is not kept.

Genes (586): A2ML1, ABAT, ABHD1, ABHD2, ABTB2, ACKR3, ACP3, ACSL4, ACSL5, ACSL6, ADAM12, ADAM19, ADAMTS1, ADAMTS4, ADAR, ADHFE1, AFF1, AGMAT, ALDH1A3, ALDH1L2, ALPK1, ANKFY1, ANPEP, ANTXR2, ANXA1, ANXA3, AOAH, APOBEC3A, APOE, APRT, AREG, ARHGAP17, ARHGAP26, ARHGEF25, ARID5A, ARRDC4, ASAH1, ATAD1, ATF3, ATG16L1, ATG16L2, ATP1A1, ATP6V1A, ATP6V1B2, ATP8B4, ATXN1, ATXN3, BAG3, BAK1, BATF2, BCL2L12, BCL2L15, BCL6, BGN, BPNT1, C1QTNF1, C1RL, C1orf116, C1orf54, C2, C3orf38, CALHM6, CARS1, CASP4, CASP7, CAV1, CAVIN1, CBLN3, CCDC136, CCDC184, CCDC80, CCL8, CCR1, CD109, CD1D, CD274, CD40LG, CD53, CD96, CDADC1, CDCA5, CDH11, CDH26, CDHR5, CDK17, CDKN2AIP, CEP57L1, CFAP69, CHCHD10, CHI3L1, CHN1, CHP1, CHRNA2, CLEC16A, CLIP1, CLMP, CMKLR1, CMPK2, CMTR1, CNDP2, COL12A1, COL16A1, COL1A1, COL1A2, COL4A1, COL4A2, COL6A3, COL8A1, COLEC12, COPZ2, COXFA4L3, CPXM1, CRABP1, CSF2RA, CSF3R, CSRP2, CTHRC1, CTNND1, CTSV, CXCL10, CXCL2, CXCL5, CXCL9, CXCR2, CXCR6, CYBB, CYFIP1, CYP3A4, CYRIA, CYRIB, CYTH4, DAAM1, DAPP1, DCK, DDC, DHRS12, DHX58, DIAPH3, DMC1, DNAH7, DOCK4, DPT, DRAM1, DRC9, DSEL, DSP, DTX3L, DUSP4, DYSF, EDN1, EFCAB9, EFEMP2, EHD2, EIF2AK2, ELF4, ELMO2, EMILIN2, EOGT, EPG5, EPHX2, ETS2, ETV6, F2RL2, F5, FABP4, FADS2, FAM111B, FAM135A, FAM209B, FAM3B, FAR2, FAS, FBLN1, FBN2, FBXL5, FBXO7, FCER1G, FGF7, FGFR1, FGR, FKBP10, FKBP9, FLNC, FMO4, FMOD, FNBP4, FOXM1, FOXP3, FOXS1, FUNDC1, FYB1, GADD45B, GALNT16, GALNTL5, GBP1, GBP2, GBP5, GBP6, GCNT3, GCSAM, GDPD1, GFPT2, GK, GLB1L, GLP1R, GPBAR1, GPHN, GPNMB, GPRC5A, GPX8, GRINA, GTF2B, GTSF1, HACD2, HAPLN3, HCAR3, HEATR5B, HERC5, HERC6, HHIPL1, HK2, HLX, HOMER1, HORMAD1, HSD17B12, HSH2D, ICAM1, IDO1, IFI35, IFI44, IFI44L, IFI6, IFIH1, IFIT1, IFIT2, IFIT3, IFIT5, IGFBP3, IGFBP6, IGFBP7, IGSF10, IGSF6, IGSF8, IL17RC, IL18, IL1A, IL23A, IL33R, INTU, IQSEC3, IRF1, IRF3, IRF7, IRF9, ISG15, ISG20, KANK2, KCNJ15, KCNK12, KIAA0232, KIF5C, KLHL13, KLHL8, KLRG2, KRT19, KRT20, KRT23, KYNU, LAMB1, LAMP2, LAMTOR2, LAP3, LARP1B, LGALS3BP, LGALS9, LIMK2, LONRF3, LOX, LOXL2, LOXL4, LPCAT2, LPIN3, LRP10, LRRC20, LRRC63, LRRK2, LTBP2, LTBR, LUM, LY6G6C, LYN, LYSMD1, LYST, LYVE1, MAB21L4, MAFB, MAFF, MAGEL2, MAL, MALL, MANEAL, MAPKAPK3, MARCKS, MCTP2, MED12L, MEDAG, MERTK, MFAP2, MISP, MMP2, MMP23B, MMP25, MMRN2, MPP7, MR1, MRC2, MTA3, MTHFD2, MX1, MX2, MXRA5, MYBPH, MYH15, MYRFL, NACC2, NAIP, NAMPT, NCF1, NCLN, NECTIN4, NGFR, NLRC5, NLRP3, NMI, NMUR2, NOD1, NOD2, NOS1AP, NPAS2, NPC2, NPHP1, NPTXR, NTS, NUB1, OAS1, OAS2, ORAI2, OSCP1, OSGEP, OSM, OSMR, P2RY1, P2RY14, P2RY2, P2RY6, P4HA2, P4HA3, PABPC1L2A, PALM2AKAP2, PARM1, PARP10, PARP12, PARP14, PARP3, PARP8, PARP9, PCDHA13, PDCD1LG2, PDE12, PDGFRA, PDGFRL, PFKFB3, PFKFB4, PGS1, PHACTR2, PIMREG, PIP5K1B, PKIB, PKP1, PKP3, PLEK, PLEKHM3, PLEKHO1, PLEKHS1, PLET1, PLIN2, PLOD2, PLPP3, PNKD, PNPT1, POR, PPARGC1B, PPIC, PPL, PRDM1, PRG4, PRICKLE3, PROKR1, PRSS12, PRSS8, PSAP, PSMB9, PSME2, PSMF1, PSRC1, PSTPIP2, PTGDS, PTGS1, PTGS2, PTK2B, PTK7, PTPRO, RAB20, RAB25, RAB34, RAB3D, RAB3IP, RAB7B, RAP1GAP, RAPGEFL1, RASA4, RBCK1, RBP4, RCN3, REC8, RERE, RET, RGSL1, RHBDF2, RIC1, RICTOR, RIDA, RIGI, RIPK1, RNASE2, RNASEL, RNF114, RNF144B, RNF19B, RNF223, RSAD2, RTP4, S100A2, SAMD9, SAT1, SAXO4, SBNO2, SCARA3, SCARF1, SCFD2, SCIN, SCN9A, SCNN1A, SDHAF2, SELENOM, SELL, SERPINF1, SERPINH1, SERTAD1, SFN, SFRP1, SFRP2, SFRP4, SH2D1A, SH3BP2, SHFL, SHISA5, SIGLEC1, SIGLEC5, SKAP2, SLAMF1, SLAMF8, SLC15A3, SLC18A1, SLC22A4, SLC28A3, SLC2A9, SLC45A4, SLC5A9, SLC66A2, SLC6A15, SLC6A2, SLC8A1, SMURF1, SNAI2, SNX10, SNX15, SOCS3, SOD2, SPARC, SPATA46, SPEF2, SPINT1, SPP1, SPTLC2, SQOR, SRD5A3, SRPX, ST6GALNAC4, STAP2, STARD8, STAT1, STAT2, STAT3, STC1, STEAP1, STEAP4, STK3, STK38L, STOM, STOML1, STX11, STXBP1, SUSD2, SVEP1, TAGLN, TAP1, TAP2, TARS1, TBC1D9, TCEAL1, TDRD7, TEC, TENT2, TENT4B, TFB1M, TFEC, TFPI2, THBS2, THBS4, THSD1, TIAM2, TIGAR, TLE3, TLR2, TLR4, TM6SF2, TMEM106A, TMEM140, TMEM150B, TMEM158, TMEM171, TMEM45A, TMPRSS2, TNFRSF1A, TNFSF13B, TPCN2, TPST1, TRAFD1, TRANK1, TRIB1, TRIM21, TRIM25, TRIM38, TRIM5, TRIM56, TRPM4, TTLL1, TUT7, TXNDC16, TXNL4B, UBA7, UBE2L6, UBR1, UGCG, USP18, USP25, VCPIP1, VDR, VWA3B, WARS1, WFDC2, WIPF3, WWC1, XAF1, XDH, XRN2, ZBP1, ZBTB16, ZC2HC1B, ZCCHC14, ZDHHC3, ZFP36, ZNF672, ZNF821, ZNFX1
Column: 41598_2018_33627_MOESM8_ESM.xlsx-Sheet1-Symbol
Caption: Dataset 8

Genes (1620): A2ML1, AACS, AANAT, ABAT, ABCA1, ABCA3, ABCA6, ABCB1, ABCC9, ABCG1, ABCG4, ABHD1, ABHD11, ABHD16B, ABHD4, ABI3, ABTB1, ABTB3, ACAT2, ACE, ACE2, ACKR2, ACO2, ACOT9, ACP2, ACP3, ACSL3, ACSL4, ACSL5, ACTB, ACTC1, ACTN1, ACVRL1, ADA, ADAM17, ADAM8, ADAMTS12, ADAMTS14, ADAMTS2, ADAMTSL4, ADAP2, ADAR, ADCY9, ADGRF1, ADGRF5, ADIRF, ADORA3, ADRB3, ADTRP, AFF1, AGBL3, AGMAT, AGRN, AHCY, AIF1, AIF1L, AKAP1, AKAP4, AKNAD1, AKR7A2, ALAS1, ALCAM, ALDH1A3, ALDH4A1, ALG13, ALOX15, ALOX5, ALPK1, ALPL, AMIGO2, AMY2A, ANKRD2, ANKRD22, ANKRD23, ANKRD33, ANKRD33B, ANKRD37, ANKRD6, ANXA3, ANXA9, AOAH, APLP1, APOBEC3A, APOC3, APOL2, APOO, APRT, ARHGAP17, ARHGAP24, ARHGAP29, ARHGAP31, ARHGAP32, ARHGAP6, ARHGEF10, ARHGEF18, ARID5A, ARL4A, ARMC12, ARRDC4, ARSH, ARSK, ASAH1, ASAP3, ASB2, ASCL2, ASCL4, ASGR2, ASL, ATAD1, ATAD5, ATG16L1, ATG9B, ATOX1, ATP11A, ATP1A1, ATP6V0A4, ATP6V1A, ATP6V1B2, ATP7A, ATP8B4, ATP9A, ATXN3, AURKB, AVIL, AXIN2, AXL, AZGP1, B3GALT5, B3GNT3, B9D1, BAG3, BAIAP3, BAK1, BARD1, BATF2, BATF3, BCL2A1, BCL2L12, BCL2L14, BCL2L15, BCL9, BEND7, BFSP2, BID, BIRC3, BIRC5, BKGD, BMF, BNIP3, BOLA3, BPI, BPIFB4, BPIFC, BPNT1, BRAF, BRI3BP, BRIP1, BRPF3, BTG1, BTG2, BTLA, BUB1B, BYSL, C11orf24, C11orf42, C1QA, C1QB, C1QC, C1QTNF12, C1QTNF6, C1QTNF9B, C1RL, C1orf115, C1orf116, C1orf54, C2, C22orf31, C3, C3AR1, C3orf38, C5AR1, C5AR2, C7, CA12, CAB39L, CABLES1, CACNA2D1, CACNA2D4, CACNB2, CADM4, CADPS2, CALCOCO2, CALD1, CALHM6, CALML4, CALR, CAMP, CANX, CAPG, CAPN14, CAPN3, CAPRIN2, CARS1, CASP4, CASP7, CASP8, CATSPER3, CAV1, CAVIN2, CAVIN3, CBLB, CBLN3, CBR1, CBR3, CBX2, CBX7, CCDC102A, CCDC160, CCDC191, CCDC24, CCDC32, CCDC68, CCDC70, CCDC78, CCDC80, CCDC88A, CCKAR, CCL19, CCL24, CCL3L3, CCL5, CCL8, CCNB2, CCND3, CCNG2, CCR1, CCR10, CCR5, CCR6, CCR7, CD109, CD151, CD163, CD180, CD1D, CD200R1, CD244, CD248, CD27, CD274, CD28, CD40, CD40LG, CD44, CD47, CD53, CD68, CD69, CD70, CD79B, CD86, CD96, CDADC1, CDC20, CDC25A, CDC42BPB, CDC42EP1, CDC6, CDCA3, CDCA8, CDCP1, CDH1, CDH10, CDH17, CDH24, CDH26, CDHR5, CDKN1A, CDKN2AIP, CDT1, CDYL2, CELA1, CEMIP2, CENPE, CENPH, CENPK, CENPW, CEP15, CEP55, CEP68, CERS1, CFAP126, CFAP69, CFAP96, CFB, CFI, CGAS, CH25H, CHAC1, CHAF1A, CHAF1B, CHCHD10, CHEK1, CHI3L1, CHP1, CHRM3, CHRNA2, CHST7, CHTF18, CIAO2A, CIBAR2, CIITA, CISH, CITED2, CKB, CLEC10A, CLEC14A, CLEC1A, CLEC4A, CLEC4D, CLEC4E, CLEC4F, CLEC5A, CLEC7A, CLNK, CLSPN, CLUH, CMA1, CMBL, CMKLR1, CMPK2, CMTR1, CMTR2, CNGA3, CNMD, COA7, COCH, COL17A1, COL4A2, COL5A3, COL9A2, COPRS, COQ5, COX7A1, COXFA4L3, CPA3, CPA5, CPEB1, CPED1, CPNE2, CPOX, CPT1C, CR2, CRABP2, CREG2, CRELD2, CRIM1, CRIP3, CRISP2, CRISPLD2, CRTAM, CSF1, CSF3R, CSGALNACT1, CSGALNACT2, CSPG5, CTLA4, CTNND1, CTSC, CTSV, CTSZ, CTTN, CTTNBP2NL, CUEDC1, CX3CR1, CXCL10, CXCL14, CXCL16, CXCL2, CXCL5, CXCL8, CXCL9, CXCR4, CXCR5, CXCR6, CYB561, CYBB, CYCS, CYFIP1, CYGB, CYP2S1, CYP3A4, CYP51A1, CYRIA, CYSLTR1, CYSLTR2, DAAM1, DAB2, DAGLA, DAPP1, DBN1, DCBLD1, DCK, DCLK2, DDIT4, DDX1, DDX11, DERL3, DESI1, DGKG, DHCR24, DHCR7, DHRS3, DHRS4, DHX34, DHX58, DIRAS2, DLAT, DLEC1, DLK2, DLL1, DNAAF4, DNAH17, DNAH8, DNAJB11, DNAJC6, DNASE1L1, DNASE1L3, DNPEP, DOC2A, DOCK3, DOCK4, DOCK5, DOCK9, DOK2, DPP3, DPY19L3, DPYD, DRAM1, DRAM2, DRC10, DRC9, DSP, DTL, DTX3L, DTYMK, DUSP1, DUSP2, DUSP3, DUSP5, DUSP7, DUT, DYNC2I2, E2F1, EBF1, EBI3, ECT2, EEPD1, EFCAB9, EFHB, EFHD1, EFHD2, EFNB2, EGFR, EGR2, EGR3, EHD4, EID2, EIF2AK2, ELAPOR2, ELL3, ELMO2, ELOVL6, EMB, EMG1, EML2, ENG, ENKUR, ENO3, ENPP5, EPB41L3, EPDR1, EPHA1, EPHB1, EPHX1, EPHX2, EPHX4, EPSTI1, ERAP1, ERAP2, ERBB2, ERCC6L, EREG, ERG28, ERGIC1, ERMP1, ESPL1, ETV6, EXO1, F2RL2, F3, FABP5, FADS1, FADS2, FAH, FAM107A, FAM111B, FAM216B, FAM3B, FANCI, FAP, FAR2, FAS, FBP1, FBXO10, FBXO15, FBXO40, FBXO44, FBXO7, FCAR, FCGR1A, FCN1, FCRL1, FCRLA, FDFT1, FDPS, FEN1, FER, FFAR3, FGD2, FGD3, FGFRL1, FHL3, FHOD3, FIGNL1, FILIP1L, FIRRM, FKBP5, FLACC1, FLT1, FLT3, FLT3LG, FLVCR2, FLYWCH2, FMNL3, FMO1, FMO4, FNIP2, FNTB, FOLR1, FOS, FOSB, FOXM1, FOXS1, FRMPD1, FRRS1, FUNDC1, FXYD7, FZD2, FZD5, FZD7, FZD9, GADD45B, GADD45G, GALNT6, GALNTL5, GAREM2, GATA2, GATM, GBA1, GBP1, GBP2, GBP5, GBP6, GCHFR, GCLM, GCNT1, GCNT3, GCSAM, GDA, GDPD1, GGH, GGT1, GHSR, GINS1, GINS2, GJA5, GLB1L, GLB1L2, GLT1D1, GLYATL2, GM2A, GMNN, GNAT1, GNPTAB, GP9, GPAT3, GPBAR1, GPHN, GPI, GPR161, GPR17, GPR174, GPR31, GPR34, GPR35, GPR4, GPRIN3, GPT, GRAMD1B, GRAP, GRB7, GRHL3, GRID2IP, GRK3, GRK5, GSS, GSTO1, GSTP1, GTF2B, GTF2H2, GTSF1, H1-8, H4C14, HAAO, HABP4, HAL, HBEGF, HCFC1, HCK, HCST, HEATR5B, HECA, HELLS, HEPACAM2, HERC5, HERC6, HES1, HES2, HIC1, HIF3A, HIGD1A, HIP1R, HJURP, HLA-DMB, HLA-DOB, HLA-DRA, HLX, HMGB3, HMGCS1, HMOX1, HNF4A, HORMAD1, HOXC9, HPGD, HRH1, HRH2, HS6ST1, HSD17B12, HSDL2, HSPA5, HTR1B, HTR7, HUNK, HVCN1, HYOU1, IBSP, ICA1, ICAM1, ICAM3, ID1, IDH1, IDH3A, IDI1, IDO1, IDO2, IER5L, IFI35, IFI44, IFI44L, IFI6, IFIH1, IFIT1, IFIT2, IFIT3, IFIT5, IFITM1, IFRD1, IGFALS, IGFBP7, IGSF6, IGSF8, IKBKE, IL12RB1, IL15, IL17RC, IL17REL, IL18, IL18R1, IL18RAP, IL1B, IL1R2, IL1RAP, IL20RA, IL21R, IL23A, IL5RA, IL7R, IMPDH1, INPP4B, INSIG1, INSYN1, IQGAP3, IQSEC2, IQSEC3, IRAG2, IRF1, IRF3, IRF7, IRF8, IRF9, IRS2, ISG15, ISG20, ISLR, ITGA4, ITGAE, ITGAL, ITGB1, ITGB4, ITPK1, ITPKC, IYD, IZUMO4, JAM3, JAZF1, JDP2, JUP, KALRN, KANK1, KANK2, KANSL1L, KBTBD7, KCNC4, KCND1, KCNE3, KCNMB4, KCNQ4, KCTD15, KCTD17, KCTD19, KHK, KIAA0513, KIAA1755, KIF11, KIF20A, KIF2C, KIF4A, KIF5C, KIFC1, KIFC2, KIR2DL4, KIRREL2, KIT, KLF15, KLF4, KLF5, KLF6, KLHL13, KLHL14, KLHL25, KLK1, KLRB1, KLRC1, KLRD1, KLRF1, KMO, KNTC1, KPNA5, KRT17, KRT19, KRT20, KRT23, KRT7, KYNU, LAG3, LAMA5, LAMP1, LAMTOR2, LAP3, LBP, LCAT, LDLR, LDLRAD3, LDLRAD4, LGALS1, LGALS14, LGALS8, LGALS9, LGR6, LHFPL4, LHPP, LIF, LIG1, LIMS2, LIN54, LINGO1, LIPM, LIX1L, LMNA, LMTK1, LOXL1, LPAR3, LPCAT2, LPIN3, LPP, LRP2BP, LRP8, LRRC10B, LRRC20, LRRC25, LRRC32, LRRC71, LRRC73, LRRK2, LSMEM1, LSR, LSS, LTBP1, LTF, LY6D, LYN, LYNX1, LYPD3, LYSMD1, LYSMD4, LYST, LZTS3, MAB21L1, MAB21L3, MAB21L4, MACROD1, MACROH2A2, MAD2L1, MAD2L2, MAFB, MAFG, MAL, MALL, MAMDC2, MANF, MANSC1, MAP3K21, MAP3K6, MAP3K8, MAPK11, MAPK12, MAPK13, MAPK14, MAPKAPK3, MAST2, MAST4, MASTL, MCM10, MCM2, MCM3, MCM4, MCM5, MCOLN2, MCUB, MEGF10, MEI1, MEIS1, MEIS3, MELK, MERTK, METRNL, MFSD2A, MGAM, MICALL2, MICU1, MINDY1, MIS18BP1, MISP, MITF, MIXL1, MLKL, MLPH, MMAB, MMACHC, MMP14, MMP19, MMP28, MMP8, MMP9, MMS22L, MN1, MOCOS, MORN3, MOV10, MR1, MRC1, MREG, MROH1, MRPS28, MS4A1, MS4A14, MS4A2, MS4A7, MSC, MSMO1, MSR1, MSRB3, MST1R, MTA3, MTCL1, MTFR2, MTHFD2, MTSS1, MTTP, MUC15, MVD, MVP, MX1, MX2, MYB, MYBL1, MYBPH, MYH15, MYH7, MYL11, MYLIP, MYO7B, MYOF, MYRF, MYRFL, MZB1, NACAD, NAIP, NAMPT, NAPRT, NAT14, NCAPG2, NCF1, NCR1, NDNF, NDST1, NDUFAB1, NDUFB1, NDUFS6, NDUFV1, NECTIN1, NECTIN4, NEDD4L, NEIL2, NEIL3, NEUROG2, NFAM1, NFE2L3, NFIL3, NFKB2, NFKBIE, NHERF4, NHLRC1, NHSL3, NIPAL2, NLRC4, NLRC5, NLRP13, NLRP3, NMB, NMI, NMNAT1, NOAZFP, NOCT, NOD1, NOS2, NOTCH3, NPC2, NPHP1, NPNT, NPTX2, NQO2, NR1H3, NR2E1, NR2F1, NR4A1, NR4A3, NRARP, NRG1, NRXN2, NSDHL, NSG1, NT5DC3, NTN4, NUB1, NUCB2, NUDT12, NUDT4, NUF2, NUMBL, NUPR1, NUSAP1, NXNL2, NXPH3, OAF, OAS1, OAS2, OCSTAMP, OGFR, OLFM4, OLFML2A, OPTN, OR11A1, OR2H1, ORAI2, ORC1, ORM1, ORMDL3, OSGEP, OSGIN1, OSM, OSR1, OTOA, OTUB2, P2RX7, P2RY1, P2RY13, P2RY14, P2RY6, P4HA1, P4HA2, PACSIN3, PADI3, PALD1, PALM3, PAM, PAMR1, PANK1, PAQR6, PARM1, PARP10, PARP12, PARP14, PARP3, PARP9, PBK, PCLAF, PDCD1LG2, PDE12, PDE2A, PDE7B, PDE8B, PDIA3, PDIA5, PDK1, PDXK, PDZRN3, PECAM1, PELI2, PELI3, PEMT, PEPD, PER1, PER2, PFKFB1, PFKFB3, PGLYRP1, PGLYRP2, PGRMC1, PHACTR1, PHF1, PHLDB1, PIGR, PIK3AP1, PIK3CG, PIK3R6, PILRA, PIR, PKD2L1, PKIB, PKP1, PKP3, PLA2G7, PLAAT3, PLAGL2, PLAT, PLAUR, PLCB1, PLCD3, PLD1, PLD2, PLEK, PLEK2, PLEKHA4, PLEKHG1, PLEKHH1, PLEKHS1, PLET1, PLGRKT, PLIN1, PLK3, PLK4, PLPBP, PLS3, PLTP, PLXNB2, PLXNC1, PNKD, PNMA2, PNP, PNPLA1, PNPO, PNPT1, POLA2, POLD1, POLD3, POLE, POLE2, POP1, POU6F1, PPA1, PPARG, PPARGC1B, PPFIA3, PPIF, PPL, PPM1M, PPP2R2C, PREB, PRF1, PRKCD, PRKCI, PRKX, PROCA1, PROK2, PROKR1, PROS1, PRR11, PRR5L, PRRC1, PSMA2, PSMB10, PSMB8, PSMB9, PSME1, PSME2, PSMF1, PSRC1, PSTPIP2, PTGDR2, PTGES, PTGES2, PTGFR, PTGS2, PTK2B, PTPN5, PTPRG, PTPRO, PTPRR, PTTG1, PTX3, PVRIG, PWWP2B, PXDC1, PYCARD, PYCR1, PYGO1, QPRT, RAB11FIP4, RAB25, RAB7B, RAD54L, RASA2, RASA4, RASAL1, RASAL3, RASD1, RASGEF1A, RASIP1, RASSF4, RBCK1, RCN1, RCSD1, RDM1, REC8, RECQL4, RELB, RELT, RERE, RET, RETREG1, RETSAT, RFX4, RFX5, RGL2, RGMB, RGS1, RGS16, RHBDD1, RHBDF1, RHBDF2, RHBDL2, RHOB, RICTOR, RIGI, RIPK1, RIPK2, RIPK3, RMI2, RNASEL, RND3, RNF114, RNF130, RNF144B, RNF149, RNF19B, RNF223, ROPN1L, ROR2, RORB, RPH3AL, RPS6KA2, RPS6KA6, RRAGD, RSAD2, RSPH1, RSPH3, RTCB, RTN4RL1, RTP4, RUBCNL, RUFY4, RYK, S100A14, S100A16, S100A2, S100A5, S1PR5, SACK1C, SACK1G, SACK1H, SAG, SAMD3, SAMD4A, SAMD9, SAMSN1, SAT1, SAXO1, SCD, SCFD2, SCIMP, SCIN, SCLY, SCML4, SCN9A, SCNN1A, SCUBE1, SDC1, SDC3, SDC4, SDF2L1, SDHAF2, SDHC, SEC24D, SELENBP1, SELL, SEMA3G, SEMA4B, SEMA4F, SEMA5B, SERPINB2, SERPINB4, SERPIND1, SERPINE1, SERPINE3, SERPING1, SESN1, SESN2, SFN, SFR1, SFRP1, SFXN4, SGSM1, SH2D1A, SH2D1B, SH3GL1, SH3RF2, SHANK2, SHF, SHFL, SHPK, SIGLEC1, SIGLEC5, SIRT1, SKA1, SKAP2, SLAMF1, SLAMF8, SLC11A1, SLC12A7, SLC13A4, SLC15A3, SLC16A14, SLC16A6, SLC16A7, SLC16A9, SLC18A1, SLC1A5, SLC22A1, SLC25A19, SLC25A29, SLC26A1, SLC26A8, SLC29A1, SLC2A1, SLC2A3, SLC2A4, SLC2A6, SLC2A8, SLC2A9, SLC37A2, SLC39A10, SLC39A2, SLC44A1, SLC46A2, SLC46A3, SLC4A3, SLC4A5, SLC4A7, SLC4A8, SLC6A15, SLC6A2, SLC7A8, SLC8A1, SLCO2B1, SLCO3A1, SLIT1, SMAD1, SMAD6, SMAD7, SMARCD3, SNAI1, SNN, SNRPA, SNTA1, SNX10, SOCS2, SOD2, SORBS3, SORD, SORL1, SP6, SPAG1, SPAG5, SPARCL1, SPC24, SPDL1, SPECC1, SPEF2, SPIDR, SPINT1, SPRY1, SPRY2, SPTBN5, SPTLC2, SPTSSA, SQLE, SQOR, SRCIN1, SRD5A3, SREBF2, SRGAP2, SRI, SSBP2, SSX2IP, ST6GALNAC5, ST8SIA5, STAB1, STAP2, STARD5, STARD6, STARD8, STAT1, STAT2, STAT5A, STEAP1, STEAP3, STIL, STK17B, STK3, STMN3, STOML1, STOML3, STX11, STX2, STX3, STXBP1, STYK1, SUCNR1, SULT2B1, SULT6B1, SUSD2, SUSD4, SV2A, SYN2, SYNGR3, SYTL2, TAC3, TAF4B, TAF9B, TAGLN, TAL1, TAP1, TAP2, TAPBP, TAPBPL, TARS1, TBC1D2B, TBC1D9, TBX3, TBXAS1, TCAF1, TCAF2, TCEA2, TCEAL1, TCF19, TCF7L1, TCIM, TDRD7, TEC, TENM1, TENT2, TENT4B, TENT5A, TENT5B, TEX14, TFB1M, TFEC, TG, TGFB3, TGFBR3, TGM2, THBS1, THEM6, THEMIS2, THNSL1, THRSP, THY1, TIAM2, TICAM2, TICRR, TIGD3, TIGIT, TIMELESS, TIMP4, TIPE3, TLN2, TLR2, TLR9, TM4SF18, TM6SF2, TMC1, TMCO4, TMEM106A, TMEM132A, TMEM140, TMEM144, TMEM150B, TMEM184B, TMEM185B, TMEM190, TMEM229B, TMEM245, TMEM255A, TMEM268, TMEM35A, TMEM51, TMEM71, TMEM89, TMPRSS2, TMPRSS3, TNFAIP2, TNFAIP6, TNFRSF18, TNFRSF21, TNFRSF8, TNFRSF9, TNFSF10, TNFSF13B, TNIP3, TNK1, TNK2, TNR, TNS2, TNS3, TOB1, TOGARAM2, TOMM40, TOMM40L, TOP2A, TP53INP1, TPK1, TPP1, TPPP, TRADD, TRAF4, TRAFD1, TRANK1, TREM2, TREX1, TRIM14, TRIM15, TRIM2, TRIM21, TRIM25, TRIM26, TRIM38, TRIM46, TRIM47, TRIM5, TRIM56, TRIM65, TRIP13, TRMT9B, TRPM2, TRPM4, TRPM6, TRPV6, TSC22D3, TSPAN33, TSPAN5, TSPOAP1, TSPYL2, TTC22, TTC3, TTLL5, TTYH1, TTYH3, TUBA1B, TUBB, TUBB4A, TWSG1, TXLNB, TXN, TXNDC16, TXNIP, TXNRD3, UAP1, UBA7, UBASH3B, UBE2G1, UBE2H, UBE2L6, UFSP2, UGDH, UHRF1, UPB1, UPK1B, USHBP1, USP18, USP25, USP53, UTP14A, VCAM1, VCAN, VCPIP1, VIT, VLDLR, VNN1, VNN2, VPREB3, VPS37D, VSTM2L, VWA2, VWA3B, VXN, WARS1, WDHD1, WHR1, WHRN, WIPF3, WNK2, XAF1, XCL1, XDH, XKR5, XKR8, XKRX, XPNPEP2, XRN2, XYLT1, YARS1, YBX2, YES1, ZAN, ZBP1, ZBTB10, ZBTB16, ZBTB20, ZBTB25, ZBTB46, ZCCHC3, ZDHHC14, ZDHHC19, ZDHHC7, ZFP3, ZMYND15, ZNF197, ZNF32, ZNF365, ZNF395, ZNF608, ZNF672, ZNF683, ZNF821, ZNF831, ZNFX1, ZPBP2, ZSCAN26
Column: 41598_2018_33627_MOESM6_ESM.xlsx-Sheet1-Symbol
Caption: Dataset 6

Genes (1749): AACS, ABCA1, ABCA10, ABCA6, ABCB1, ABCB11, ABCC9, ABCG1, ABHD11, ABI3, ABI3BP, ABL2, ABTB1, ABTB2, ABTB3, ACAT2, ACE, ACE2, ACP2, ACSF2, ACSL3, ACSL5, ACSL6, ACTG1, ACTL8, ACVR1B, ACVRL1, ADA, ADAM12, ADAM19, ADAM8, ADAMTS1, ADAMTS14, ADAMTS15, ADAMTS2, ADAMTS3, ADAMTS4, ADAMTS5, ADAMTSL4, ADGRD1, ADGRE5, ADGRG3, ADGRV1, ADIRF, ADORA3, AEBP1, AFF4, AGBL3, AGMAT, AGO3, AGO4, AIF1, AIF1L, AKAP4, AKNAD1, AKR1A1, ALAS1, ALDH1L2, ALOX15, ALOX5, ALPL, AMIGO2, AMOTL2, AMPD3, ANGPTL2, ANKRD11, ANKRD2, ANKRD22, ANKRD33, ANKRD33B, ANKRD37, ANO6, ANPEP, ANXA3, ANXA6, ANXA9, AOAH, AOC2, AP3B2, APAF1, APLP1, APOBEC2, APOBEC3A, APOD, APOE, APOLD1, APOO, ARAP2, AREG, ARG2, ARHGAP11A, ARHGAP23, ARHGAP26, ARHGAP29, ARHGAP42, ARHGEF10, ARHGEF17, ARHGEF25, ARID3A, ARID3C, ARID5B, ARL4A, ARMC12, ARMC9, ARMCX1, ARRDC4, ASAP3, ASB2, ASCL4, ASGR2, ASNS, ASPA, ASPM, ASXL2, ATAD2B, ATAD5, ATF3, ATG16L2, ATOX1, ATP13A5, ATP1A1, ATP2A1, ATP5MC1, ATP6V1C2, ATP8A1, ATP9A, ATXN1, ATXN7, AURKA, AURKB, AXL, B3GAT2, B3GNT3, BACC1, BACE2, BACH1, BACH2, BAK1, BARD1, BATF2, BATF3, BCHE, BCL2A1, BCL6, BDKRB1, BEGAIN, BEX5, BFSP2, BGN, BICRAL, BIRC5, BMF, BMP1, BMPR2, BMX, BNC2, BNIP3, BOLA3, BPI, BPIFB4, BPNT1, BRAF, BRI3BP, BRIP1, BRPF3, BRWD1, BRWD3, BTBD3, BTBD7, BTG1, BUB1B, BYSL, C11orf42, C1QA, C1QB, C1QC, C1QTNF1, C1QTNF5, C1S, C1orf115, C1orf54, C2, C3, C3AR1, C5AR1, C5AR2, C8orf33, C9, CA12, CAB39L, CACNA1F, CACNA2D1, CACNA2D4, CACNB2, CACNB4, CACNG1, CADPS2, CALHM6, CALML4, CALR, CAPN3, CAPN6, CASKIN1, CATIP, CAVIN3, CBLB, CBR1, CBR3, CBX2, CBX7, CCDC134, CCDC136, CCDC160, CCDC17, CCDC186, CCDC34, CCDC80, CCHCR1, CCKAR, CCL19, CCL2, CCL24, CCL3L3, CCL4, CCL5, CCNA1, CCNA2, CCNB1, CCNB2, CCND1, CCND3, CCNE2, CCNF, CCNJ, CCNL1, CCNL2, CCR1, CCR6, CD109, CD14, CD163, CD164, CD200R1, CD226, CD244, CD248, CD274, CD276, CD300E, CD34, CD40, CD44, CD55, CD68, CD69, CD80, CD86, CDA, CDC20, CDC25A, CDC25C, CDC42BPB, CDC42EP2, CDC42EP3, CDCA3, CDCA7, CDCA8, CDH1, CDH11, CDK1, CDK4, CDKL2, CDKL5, CDKN1A, CDRT4, CDT1, CEMIP2, CENPE, CENPF, CENPH, CENPK, CENPM, CENPO, CENPV, CENPW, CENPX, CEP350, CEP55, CEP68, CEP72, CERCAM, CFAP126, CFAP45, CFB, CFI, CHAF1A, CHAF1B, CHEK1, CHGB, CHML, CHPF2, CHST7, CHTF18, CIBAR2, CIITA, CILP, CISD1, CISH, CIT, CITED2, CKAP2L, CKB, CKMT2, CKS1B, CKS2, CLEC12A, CLEC12B, CLEC14A, CLEC1A, CLEC4A, CLEC4D, CLEC4E, CLEC5A, CLEC7A, CLIC1, CLK4, CLMN, CLMP, CLSPN, CMA1, CMBL, CMKLR1, CMYA5, CNN1, CNOT11, CNRIP1, COCH, COL12A1, COL16A1, COL17A1, COL1A1, COL1A2, COL4A1, COL5A3, COL6A1, COL6A3, COL6A6, COL8A1, COLEC12, COPRS, COPZ2, COQ2, COQ5, CPA3, CPEB1, CPED1, CPNE2, CPT1C, CPXM1, CR2, CRABP1, CRABP2, CREBBP, CREBRF, CREG2, CRIM1, CRIP1, CRISP2, CRISPLD2, CROT, CRTAM, CRYAB, CSF1, CSGALNACT2, CSNK1G1, CSRNP2, CSRP2, CSRP3, CSTB, CTHRC1, CTLA4, CTNNA3, CTNNAL1, CTSC, CTSH, CTSV, CTSZ, CTTN, CUBN, CUEDC1, CX3CR1, CXCL10, CXCL16, CXCL2, CXCL8, CXCR2, CXCR3, CXCR4, CYB561, CYGB, CYP2S1, CYP4F2, CYP4F22, CYP51A1, CYSLTR1, CYSLTR2, DAGLA, DAGLB, DBI, DBN1, DCBLD1, DCLK2, DCN, DCTPP1, DDC, DDIT4, DDX11, DDX3X, DEDD2, DEF8, DENND2A, DEPDC1B, DGAT2, DGKG, DHCR24, DHCR7, DHFR, DHRS12, DHRS3, DHX34, DHX58, DIAPH3, DKK3, DLC1, DLEC1, DLGAP5, DLL1, DNA2, DNAAF4, DNAH17, DNAI4, DNAJC6, DNAJC9, DOC2A, DOCK5, DOK2, DPP3, DPT, DPY19L3, DPYS, DPYSL3, DRC10, DRC4, DSCC1, DSN1, DTL, DTYMK, DUSP1, DUSP16, DUSP2, DUSP5, DUSP7, DUT, DYNC2I2, DYNLT2B, DYSF, E2F1, E2F3, E2F7, E2F8, EAF1, EARS2, EBI3, ECHDC3, ECSCR, ECT2, EDEM3, EDIL3, EDN1, EDNRB, EEF1A2, EFEMP1, EFEMP2, EFHB, EFNB2, EFS, EGFR, EGR2, EGR3, EHD2, EIF4G3, ELFN2, ELL, ELOVL6, EMB, EMCN, ENG, ENKUR, ENO3, ENOX1, ENTPD2, EPB41L3, EPDR1, EPG5, EPHA1, EPHB4, ERBB2, ERCC6L, EREG, ERG, ERG28, ERGIC1, ERMP1, ESPL1, ETS2, EVC, EXO1, EXOC3L2, EYA3, EZH2, F11, FABP4, FABP5, FADS1, FADS2, FAH, FAM107A, FAM107B, FAM20B, FAM20C, FAM8A1, FANCI, FAP, FBL, FBLIM1, FBLN1, FBLN2, FBLN5, FBN2, FBP1, FBXL20, FBXO10, FBXO15, FBXO32, FBXO40, FCAR, FCER1A, FCGR1A, FCGR2B, FCN1, FDFT1, FDPS, FEN1, FERMT2, FGD3, FGD4, FGD6, FGF18, FGF7, FGF9, FGFR1, FGFR2, FGFRL1, FGL1, FHIP1B, FHL2, FHL3, FHOD3, FIGNL1, FILIP1L, FKBP10, FKBP5, FKBP7, FKBP9, FLACC1, FLRT2, FLT1, FLT3, FLT3LG, FLVCR2, FLYWCH2, FMOD, FNBP4, FNDC9, FNIP2, FNTB, FOLR2, FOS, FOSB, FOSL2, FOXM1, FOXN2, FOXRED1, FRS2, FRY, FSTL1, FSTL3, FUCA2, FZD2, FZD4, FZD5, FZD7, FZD9, G0S2, GAB2, GAB3, GADD45A, GADD45G, GADL1, GALNT16, GAMT, GAREM2, GATA2, GATM, GBP1, GBP2, GBP6, GCFC2, GCH1, GCKR, GEM, GFPT2, GINS1, GINS2, GINS4, GLB1L, GLIS2, GLT1D1, GLT8D2, GLUL, GMNC, GMNN, GNAO1, GNAT2, GNB3, GOLT1A, GP9, GPAM, GPAT3, GPBAR1, GPC1, GPC3, GPNMB, GPR153, GPR174, GPR34, GPR35, GPRC5A, GPRC5B, GPRIN3, GPX8, GRAMD1B, GRK5, GSDME, GSTM1, GSTO1, GSTP1, GTSF1, GXYLT1, GXYLT2, GYG2, H1-8, HAL, HAPLN3, HAPSTR1, HAUS4, HCAR3, HECA, HELLS, HEPACAM2, HES1, HES2, HHIP, HHIPL1, HIBADH, HIC1, HIF1A, HIF3A, HIP1R, HIPK1, HIPK3, HIRIP3, HJURP, HLA-DOB, HMGB3, HMGCS1, HMMR, HMOX1, HNF4A, HOOK3, HOXA5, HOXA6, HPGD, HRH1, HRH2, HRH4, HROB, HSPA6, HSPG2, HTR1B, HTR3E, HTR7, HTRA1, HTRA3, HYCC2, IBSP, ICAM1, ICAM3, ID1, IDI1, IER5L, IFI30, IFI35, IFNLR1, IFRD1, IFT43, IGF1, IGF1R, IGF2, IGF2R, IGFALS, IGFBP3, IGFBP4, IGFBP6, IGFBP7, IKBKE, IKZF2, IKZF3, IL12RB1, IL12RB2, IL13RA1, IL17RD, IL17RE, IL17REL, IL18R1, IL18RAP, IL1R1, IL1R2, IL1RAP, IL20RA, IL21R, IL36A, IL5RA, IL6ST, IL7R, IMPDH1, IMPG2, INO80D, INPP4B, INSIG1, IPCEF1, IQGAP3, IRF1, IRF9, IRS2, ISLR, ITGA11, ITGB4, ITGB6, ITIH5, ITM2B, ITPK1, ITPKC, ITPRIPL2, IYD, JADE2, JADE3, JAG1, JAZF1, JMJD1C, JMY, JUP, KANK1, KANSL1L, KAT2B, KAT6A, KBTBD7, KCND1, KCNE3, KCNE4, KCNJ2, KCNJ8, KCNK12, KCNMB1, KCNQ4, KCNS1, KCP, KCTD15, KCTD19, KDM3A, KDM6B, KDM7A, KHK, KIAA0513, KIAA1755, KIF11, KIF12, KIF13B, KIF18A, KIF18B, KIF1B, KIF20A, KIF22, KIF2C, KIF4A, KIFC1, KIR2DL4, KIRREL2, KLF11, KLF4, KLF5, KLF6, KLF7, KLF9, KLHL15, KLHL24, KLHL25, KLHL28, KLHL41, KLHL8, KLRC1, KLRD1, KMO, KMT2A, KMT2C, KNTC1, KPNA2, KPNA5, KYNU, L3MBTL3, LAG3, LAMA5, LAMB1, LAMB2, LAMTOR2, LAP3, LAYN, LCA5, LCAT, LCN2, LDLR, LDLRAD4, LGALS1, LGALS9, LGR6, LHFPL4, LHFPL6, LIF, LIG1, LIMA1, LIMD1, LIMS2, LIN54, LINGO1, LIPM, LMBRD2, LMNA, LMTK1, LMTK2, LNPEP, LONRF3, LOX, LOXL1, LOXL2, LOXL4, LPAR3, LPIN1, LPXN, LRP12, LRP3, LRP6, LRRC17, LRRC25, LSMEM1, LSR, LSS, LTB, LTBP2, LTF, LUM, LY6D, LY6G6C, LYAR, LYPD3, LYSMD1, LYVE1, MAD2L1, MAD2L2, MAFG, MAGEL2, MAK, MAL, MALT1, MAMDC2, MANSC1, MAP2K6, MAP3K13, MAP3K2, MAP3K21, MAP3K6, MAPK10, MAPK11, MAPK13, MAPK14, MAPK8IP1, MAPKAPK3, MAPT, MAST4, MASTL, MATCAP1, MATN2, MAX, MBNL3, MCM10, MCM2, MCM3, MCM4, MCM5, MCM6, MCM7, MCTP2, MCUB, MDH1, MDM4, MED12L, MED13, MED13L, MEDAG, MEGF10, MEGF9, MEI1, MEIS1, MEIS2, MEIS3, MELK, MEOX1, MERTK, METRNL, METTL1, MFAP2, MFAP5, MFSD2A, MGAM, MGAT5, MGP, MICAL2, MIER3, MINDY1, MINDY2, MIS18BP1, MIX23, MIXL1, MKI67, MLST8, MLXIP, MMAB, MMP14, MMP16, MMP19, MMP2, MMP23B, MMP8, MMP9, MMS22L, MN1, MND1, MOGAT1, MON2, MOV10, MPDZ, MPV17L, MPZL1, MREG, MRGPRF, MROH1, MRPL11, MRPS28, MS4A14, MS4A2, MS4A7, MSL1, MSMO1, MSR1, MST1R, MTFP1, MTFR2, MTHFD1, MTHFD1L, MTHFD2, MTSS1, MTTP, MUC15, MVD, MVK, MXD1, MXD3, MXRA5, MXRA8, MYADM, MYBL1, MYBL2, MYL3, MYLIP, MYO1B, MYO7B, MYOF, MYOZ1, MYSM1, MZB1, N4BP1, N4BP2, NACAD, NAP1L5, NAPRT, NASP, NBEAL1, NCAPG, NCAPG2, NCLN, NCR1, NCS1, NDC80, NDST1, NDUFAF4, NEB, NECAB3, NECTIN1, NEIL2, NEIL3, NEK2, NEO1, NFAM1, NFAT5, NFE2, NFE2L3, NFIL3, NFKB2, NGFR, NHERF4, NHSL2, NIBAN1, NIBAN3, NID1, NIN, NIPAL2, NKAIN1, NLGN2, NLRP12, NLRP6, NMB, NME2, NMI, NMUR2, NOAZFP, NOCT, NOD1, NOD2, NOS2, NOTCH3, NPM3, NPR1, NPTX2, NPTXR, NQO1, NR1D2, NR1H3, NR2C2, NR2E1, NR2F1, NR2F2, NR3C1, NR4A1, NR4A3, NRG1, NRIP1, NRIP3, NRM, NRXN2, NSDHL, NTRK1, NTS, NUCB2, NUDT4, NUF2, NUMA1, NUMBL, NUP37, NUPR1, NUSAP1, NWD1, OAF, OCIAD2, OGFRL1, OIP5, OLFM4, OLFML1, OLFML2B, OPTN, OR2H1, OR52B2, ORC1, ORM1, OSBPL11, OSMR, OSR1, OSTM1, OXER1, P2RY13, P2RY2, P4HA1, PACRGL, PACSIN3, PALLD, PALM3, PAMR1, PAN3, PAPOLG, PARP2, PARP9, PARPBP, PARVA, PBK, PCCB, PCDH12, PCDH18, PCF11, PCK1, PCK2, PCLAF, PCNA, PCSK4, PCYT2, PDE2A, PDE3B, PDE4D, PDE6G, PDE7B, PDE8B, PDF, PDGFRA, PDGFRL, PDK1, PDLIM4, PDZD2, PDZD8, PEA15, PEAR1, PECAM1, PELI2, PEMT, PEPD, PER1, PER2, PFKFB3, PFKFB4, PFN1, PGAM2, PGRMC1, PHACTR2, PHC3, PHF1, PHF20L1, PHGDH, PHIP, PHLDB1, PHLDB2, PHLPP2, PI16, PID1, PIGR, PILRA, PIMREG, PIP5K1B, PIP5K1C, PIR, PKD1L3, PKD2, PKD2L1, PKDCC, PKIG, PLA1A, PLA2G4B, PLA2G4F, PLAAT3, PLAT, PLAUR, PLCB1, PLCE1, PLEKHA4, PLEKHG4, PLEKHH1, PLEKHM3, PLGRKT, PLIN1, PLK4, PLOD2, PLPP3, PLSCR4, PLTP, PLXNB2, PM20D2, PMCH, PMP22, PNKD, PNMA2, PNMA8A, PNP, PNPLA1, PNRC1, POC1A, PODNL1, PODXL2, POLA2, POLD1, POLD2, POLE, POLE2, POLR1G, POSTN, POU4F2, PP2D1, PPA1, PPARG, PPFIA3, PPIC, PPIF, PPL, PPM1D, PPM1M, PPP1R3B, PPTC7, PRC1, PRDM1, PRDX1, PRELP, PREX1, PRG4, PRKCI, PRKD1, PRMT1, PROK2, PROKR1, PROS1, PROX1, PRR11, PRRC2B, PRRX1, PRSS8, PSAT1, PSMA2, PSMB10, PSMB8, PSMB9, PSME1, PSME2, PSRC1, PTAFR, PTGDR2, PTGER1, PTGER2, PTGER4, PTGES2, PTGS1, PTGS2, PTP4A3, PTPN5, PTPRB, PTPRK, PTPRO, PTPRR, PTRHD1, PTTG1, PTX3, PURB, PUSL1, PXK, PYCR1, PYGO1, RAB11FIP4, RAB20, RAB34, RAB3IP, RABGEF1, RAD18, RAD51, RAD54L, RAI14, RALB, RAN, RANBP1, RAPH1, RARRES1, RARRES2, RASA2, RASAL1, RASAL2, RASD1, RASGEF1A, RASSF4, RAVER2, RBM47, RBP4, RBPJ, RC3H2, RCN1, RCN3, RCOR2, RCOR3, RCSD1, RDM1, RECQL4, REEP3, REL, RELB, RELL1, RELT, RET, RETN, RETREG1, RETSAT, RFC4, RFX3, RFX4, RGMB, RGS1, RGS4, RGSL1, RHBDD2, RHBDF1, RHCG, RHNO1, RHOB, RHOC, RIN2, RLF, RMI2, RND3, RNF145, RNF149, RNF24, ROPN1L, RORA, RORB, RPA3, RPIA, RPP25, RPS6KA2, RRAGD, RRAS, RRM2, RRS1, RSBN1, RSPH1, RTN4RL1, RUBCNL, RUMY1, RUVBL1, S100A13, S100A14, S100A16, S100A2, S100A4, S100A5, S1PR2, S1PR5, SAMD3, SAMD8, SAPCD2, SAXO1, SBNO2, SCD, SCIMP, SCIN, SCML4, SCN3B, SCUBE1, SDC1, SDC2, SDC3, SDC4, SELENOM, SEMA3A, SEMA3F, SEMA3G, SEMA4B, SEMA5B, SEMA7A, SENP2, SERINC2, SERPINB10, SERPINB4, SERPIND1, SERPINE1, SERPINF1, SERPING1, SERPINH1, SERPINI1, SESN1, SESN2, SESN3, SFN, SFRP1, SFRP2, SFRP4, SFT2D2, SFXN3, SFXN4, SH2D1A, SH2D1B, SH2D5, SH3GL1, SHE, SHFL, SHMT2, SIGMAR1, SIRT1, SKA1, SKIL, SLAMF8, SLC10A1, SLC11A1, SLC12A7, SLC16A13, SLC16A3, SLC16A9, SLC1A1, SLC1A5, SLC22A1, SLC22A13, SLC22A14, SLC22A4, SLC25A10, SLC25A19, SLC25A22, SLC25A35, SLC25A36, SLC26A8, SLC28A3, SLC29A1, SLC29A2, SLC2A3, SLC2A4, SLC2A6, SLC30A1, SLC36A1, SLC39A10, SLC39A2, SLC40A1, SLC45A4, SLC46A2, SLC4A3, SLC4A7, SLC4A8, SLC6A8, SLC6A9, SLC7A8, SLCO2B1, SLCO3A1, SMAD1, SMAD7, SMAP2, SMG1, SMIM3, SMPDL3B, SMTN, SMYD5, SNAI1, SNAI2, SNCA, SNN, SNRPA, SNRPD1, SNRPG, SNTA1, SNTB2, SOCS2, SOCS7, SORBS3, SP4, SP6, SPAG5, SPARC, SPATA46, SPATA6, SPATS2L, SPC24, SPC25, SPDEF, SPDL1, SPECC1, SPIC, SPIDR, SPMIP2, SPON2, SPOPL, SPRED2, SPRY1, SPRY2, SPTBN5, SQLE, SREBF1, SREBF2, SRM, SRPX, SRPX2, SRXN1, SSBP2, SSH2, SSX2IP, ST6GALNAC2, ST6GALNAC5, ST8SIA4, STAB1, STARD8, STAT1, STEAP3, STEAP4, STIL, STK17B, STK38L, STMN1, STMN3, STOML3, STX1B, STX3, STX6, STXBP1, SUCNR1, SULF1, SULF2, SUMO3, SUSD1, SV2B, SV2C, SVEP1, SVOPL, SYCE2, SYN2, SYNM, SYT4, SYTL2, TAC3, TAF4B, TAGLN, TAOK1, TAPT1, TARM1, TBC1D23, TBC1D9, TBXAS1, TCAF2, TCF19, TCF7L1, TCN1, TCTN2, TEAD4, TENM1, TFAP4, TFPI2, TGFA, TGFBR3, TGM2, THBS1, THBS2, THBS3, THBS4, THEM6, THNSL1, THSD1, TIAM1, TICRR, TIGD3, TIMD4, TIMELESS, TIMP1, TIMP2, TIMP4, TIRAP, TK1, TLE2, TLE3, TLR4, TLR7, TM4SF18, TM6SF2, TMC1, TMCC3, TMEM106A, TMEM132A, TMEM158, TMEM185B, TMEM229B, TMEM245, TMEM255A, TMEM33, TMEM35A, TMEM37, TMEM45A, TMEM51, TMEM89, TMEM98, TMF1, TMIGD2, TMPRSS3, TNF, TNFAIP2, TNFAIP6, TNFRSF18, TNFRSF21, TNFRSF25, TNFRSF4, TNFRSF8, TNFSF13, TNIP3, TNKS, TNNT3, TNR, TNRC6B, TNS2, TOGARAM2, TOMM40L, TOP2A, TP53BP2, TP53INP1, TPPP, TPX2, TRAF3IP2, TREM2, TREX1, TRIB1, TRIM14, TRIM38, TRIM47, TRIP13, TRMT9B, TRPC1, TRPC5, TRPM2, TRPM6, TRPS1, TSC22D2, TSC22D3, TSPAN33, TSPAN7, TTBK2, TTC22, TTC33, TTC9, TTLL5, TTYH1, TTYH2, TUBA1B, TUBB, TUBB2A, TUBB3, TUBB4A, TUBB6, TULP3, TXLNB, TXNIP, TXNRD3, TYMS, UAP1, UBA7, UBASH3B, UBE2C, UBE2G1, UBE2H, UBN2, UCK2, UEVLD, UFSP2, UGDH, UHRF1, ULK1, UNG, UPB1, UPP1, USF3, USHBP1, USP26, USP53, UVSSA, VAT1L, VCAM1, VCAN, VEGFC, VIPR2, VLDLR, VNN1, VNN2, VPS13D, VPS37D, VWA1, VWA2, VWC2, VWF, VXN, WARS1, WDFY3, WDHD1, WHRN, WIPI1, WNT2, WSCD2, WWC1, WWOX, XCR1, XKR5, XKR8, XPNPEP2, XPO6, XRN1, XYLT1, YARS1, YBX2, YIPF7, ZAR1L, ZBED6, ZBP1, ZBTB10, ZBTB16, ZBTB20, ZBTB25, ZBTB34, ZBTB37, ZBTB41, ZBTB46, ZC2HC1C, ZC3H6, ZDHHC23, ZDHHC7, ZMAT3, ZMYND15, ZNF217, ZNF292, ZNF423, ZNF503, ZNF521, ZNF599, ZNF654, ZNF672, ZNF683, ZNF699, ZNF81, ZP2, ZP3, ZSWIM6, ZSWIM8
Column: 41598_2018_33627_MOESM4_ESM.xlsx-Sheet1-Symbol
Caption: Dataset 4

Paper: PMC6194081 (part 2 of 2)
